Paper: PMC4594598
Gene lists read by software from the paper's tables and supplementary files (Rummagene). Names were converted to human gene symbols, whatever the organism studied; row order is not kept.

Column: kcam-08-06-983666.nxml--RhoGEFs
Caption: **Table 1**  RhoGEFs involved in cell migrationRGNEFGEFTPLEKHG5/TechLfc, ARHGEF2Lsc, ARHGEF1ARHGEF12ARHGEF11ARHGEF8-ARHGEF7ARHGEF4ARHGEF29MOCADOCK1zizimin 3
Genes (10): ARHGEF12 DOCK1 ARHGEF1 PLEKHG5 ARHGEF2 DOCK3 PREX1 ARHGEF25 DOCK2 DOCK10

Column: kcam-08-06-983666.nxml--Alt_names
Caption: **Table 1**  RhoGEFs involved in cell migrationRGNEFGEFTPLEKHG5/TechLfc, ARHGEF2Lsc, ARHGEF1ARHGEF12ARHGEF11ARHGEF8-ARHGEF7ARHGEF4ARHGEF29MOCADOCK1zizimin 3
Genes (10): ARHGEF4 DOCK1 SPATA13 ARHGEF28 ARHGEF25 ARHGEF11 ARHGEF12 DOCK3 NET1 ARHGEF7
